Gene lists read by software from the paper's tables and supplementary files (Rummagene). Names were converted to human gene symbols, whatever the organism studied; row order is not kept.

Genes (34): RUFY4 MAPKAP1 ALDH2 ADGRG5 ITGB7 LY9 EGR3 SEMA4B LARGE1 ACP2 NR4A1 NAB2 MAPK1 SETBP1 TRAF1 TNFAIP2 STC2 ITM2B FURIN CTSA CALR CLYBL VEGFA VCP ALDOC AMPD3 EHD1 SLC25A37 SLC43A1 PI4K2A CD69 LGMN TAGAP UAP1L1
Column: pone.0093420.s002.xls-supplemenary_table_1-Unnamed_3
Caption: associations involved with 50 SNPs, 34 genes and 30 miRNAs related to endoxifen sensitivity (**Table S1**)  141 unique associations of SNPs, miRNA and mRNA expressions that are significantly related to endoxifen sensitivity. (XLS)  Click here for additional data file

Paper: PMC3974759
